Paper: PMC7739131
Gene lists read by software from the paper's tables and supplementary files (Rummagene). Names were converted to human gene symbols, whatever the organism studied; row order is not kept.

Column: Table_S2.xls-Table_S2-mRNA
Caption: Supplemental Material, Table_S2 - The Analysis of Differentially Expressed circRNAs Under the Antiproliferative Effect From 5-Fluorouracil on Osteosarcoma Cells  Click here for additional data file
Genes (51): ACTB, ACTG1, AKT1, AKT2, AKT3, APAF1, ATF4, ATM, BAK1, BAX, BBC3, BCL2, BCL2L1, BCL2L11, BIRC2, BIRC5, CASP2, CASP3, CASP8, CASP9, CTSK, DDIT3, ERN1, FADD, FAS, FOS, HRAS, IKBKB, ITPR1, JUN, KRAS, MAP2K1, MAP3K14, MAPK1, MAPK8, MCL1, NFKB1, NFKBIA, NRAS, PARP1, PIK3CD, PIK3R1, PIK3R3, PMAIP1, RAF1, RELA, TNF, TNFRSF10B, TNFSF10, TP53, XIAP

Column: Table_S1.xls-Table_S1-mRNA
Caption: Supplemental Material, Table_S1 - The Analysis of Differentially Expressed circRNAs Under the Antiproliferative Effect From 5-Fluorouracil on Osteosarcoma Cells  Click here for additional data file
Genes (145): AKT1, AKT2, AKT3, ANGPT2, ATF4, BCL2, BCL2L1, BDNF, BRAF, CASP3, CCND1, CCND2, CCND3, CDC42, CDKN1A, CISH, CNTFR, CREBBP, CRK, CSF1R, DDIT3, DUSP1, DUSP10, DUSP4, DUSP6, EFNA1, EGFR, EP300, EPO, EPOR, ERBB2, ERBB3, ERBB4, FAS, FGF2, FGF20, FGF7, FGF9, FGFR1, FGFR2, FGFR3, FLT3, FLT4, FOS, GRB2, HRAS, HSPA1B, IFNB1, IFNG, IFNGR1, IGF1, IGF1R, IGF2, IKBKB, IL10, IL11, IL13, IL13RA1, IL1A, IL24, IL6, IL6R, IRAK1, IRAK4, JAK1, JAK2, JUN, JUND, KDR, KIT, KRAS, LIF, LIFR, MAP2K1, MAP2K3, MAP2K4, MAP2K6, MAP2K7, MAP3K11, MAP3K14, MAP3K8, MAP4K3, MAP4K4, MAPK1, MAPK14, MAPK7, MAPK8, MAPT, MAX, MCL1, MET, MPL, MTOR, MYC, MYD88, NF1, NFATC1, NFATC3, NFKB1, NLK, NRAS, NTRK2, PAK1, PAK2, PDGFRA, PDGFRB, PIAS1, PIAS3, PIK3CD, PIK3R1, PIK3R3, PPP3CA, PTPN11, RAC1, RAF1, RAP1B, RAPGEF2, RASA1, RASGRF1, RELA, RPS6KA1, SOCS1, SOCS3, SOCS4, SOCS5, SOCS6, SOCS7, SRF, STAM2, STAT1, STAT3, STAT5A, STAT5B, STAT6, STK4, STMN1, TAB2, TGFB1, TGFBR1, TGFBR2, TNF, TP53, TRAF6, VEGFA, VEGFC
